Paper: PMC10937502
Source: Rummagene, which extracts columns of genes from supplementary tables. Genes are given as human symbols even where the study used another organism, and not in the table's order.

Column: JVIM-38-1160-s007.xlsx-Sheet1-Unnamed_9
Genes (35): ERCC6L SPOP TNFAIP2 IRS4 EPB41L2 TOMT EXOC3L4 ACAN DDX60 ADAP1 HPSE2 PCNX2 CAMTA2 ELF4 SLC46A2 ARHGAP36 GRID1 ZMYM3 RSPO4 ATP2B3 CDC42BPB RTP3 CBS KLB TCEAL5 GALNT18 LTA4H BRS3 DMD KATNIP LUZP4 SETD7 LAMP2 DCX EHBP1

Column: JVIM-38-1160-s003.xlsx-Sheet1-Unnamed_9
Genes (506): PLIN4 EEF2K SETD5 MAPK13 LPIN1 LTBP3 CPNE5 ZNRF4 AFAP1 PRELP MMRN2 PARP4 PTAR1 CHD1L ZNF827 ANKRD24 PRRC2C SEL1L3 FAM13B CHKA TMPRSS3 KAT2B AKR1B1 ENPP5 SMCHD1 MLLT6 MTRR LASP1 NPDC1 MCC PLOD2 UNC13B PLEKHH1 HSPA4 PABPC1L XKR5 ADGRA2 SLC32A1 SFTPD CRNN ZNF628 LRCH3 ZBTB7B PLPPR1 KLK12 CCDC125 CSNK1G1 IGFN1 PPP1R3A CASZ1 CES5A CROCC2 MYO1F TSPAN9 ENPP6 LHX3 UTP25 KLK14 THAP9 SACK1H UNC13C DHCR24 DNMBP NLRP14 ARHGEF18 NPAS1 RNF125 FCAMR TCHH SOCS6 CLSTN2 NCR3LG1 KLHL35 CPEB4 WDR6 ADD3 TXNL1 B4GALNT2 CCDC185 TBKBP1 RIN1 DNMT3A NTRK3 HHIP PAPPA2 TRHDE SOCS7 GOPC ATP8B2 SYCP2 AFG1L GPR179 PHLDA1 TDG MYO10 TTC12 PLAAT5 YEATS2 DNHD1 FXYD2 WDTC1 GOLIM4 HS3ST6 SART1 PFKFB2 C2CD4A LRTM3 TTC22 TFR2 NLGN2 ZBTB4 SPAG6 KALRN NCAM1 TNRC6C EPAS1 CR2 FBN3 TCTN1 FNBP1 STAP2 INAFM2 USP40 S100Z PDCD6IP CWC25 SLC34A2 TBC1D2 THEMIS2 CNTN3 PLXDC1 ZC3HAV1L EPPK1 TRMT10A YOD1 TAF4 IMMP1L ZNF710 SSTR1 CR1L PI16 CHD3 HAND1 SOST EXTL3 CSMD3 LGALSL IL12RB1 ATP7B CBX3 CLIP3 CLIC5 FBXO28 SHPK NAA25 ZBTB40 SSC5D HIF3A PDE7A BTNL9 CNTLN FREM3 MYDGF SSH2 CD276 NFATC2 SLC31A1 STK24 AMPH SLC38A12 BANK1 PPARGC1B SMS STRIP1 SSUH2 TTK PTPRN2 DNAJC10 ILF3 FAM13A DCSTAMP HUNK UBE2S P2RX4 STAT6 NIBAN2 DDAH1 ZFHX3 KIF14 UXS1 HECTD4 THAP3 DRD1 CALHM4 LYPD3 DHX33 RALGAPA2 ABCC11 CCL24 KIF18B PHF21A MSANTD4 PGD PIP5K1C PADI2 CENPE TPRKB DRC11L UNC5CL MNT URB2 LPIN2 PNLIPRP1 QSOX1 TTN NPTX1 INHBC KLHDC3 FNTB TDP2 MAOA FRAT1 MEX3B TRANK1 ZCCHC14 NHSL3 CCDC187 WRN CCT6B TRIM46 GRHL3 MPP2 ATP13A2 ZNF609 CLPTM1 TP53BP2 USP31 EPHB4 BARD1 RBBP8NL MAST3 GAL3ST3 ATF7IP RBM14 SCN8A TJP3 ABTB2 SPATC1 PEBP1 SH3PXD2B AGPAT3 STYK1 PLPP3 DCAKD ZGRF1 PEX11G MASP2 SNRPB WDR72 RAD9A AREL1 MC4R SLC3A1 LSAMP BNC2 CFHR5 JAK3 HMX1 TMEM144 CLEC1A CACNA1S RTN3 PYROXD2 ITIH5 THSD7B ADPGK IL27RA PTPRB CSF1 RAMP3 KCTD14 PLEC ATP2B4 ATG4D USP45 COPG1 CLSTN3 CDYL2 RABEPK SFSWAP BIK HOXC4 SSBP3 METTL4 DYRK3 NF1 ABCA8 F13A1 F11R POP1 CHRNB1 STIM2 AQR EEFSEC CENPQ ALG11 TRAPPC11 DENND5B SLC6A17 ARHGAP8 SHROOM2 TPO PHKB LAMC3 HEXA TBX21 PRKCSH EHD4 ZFAT ARMCX4 PLCD3 LCN8 CPA4 RIC1 ADPRHL1 GDF6 RGMA JPT2 CCDC66 TEX10 COL6A5 LDLR SLC30A10 MEIS2 NDC80 PLXNA2 TTLL6 RCOR2 PCYOX1 UCK1 DNAH14 HTRA3 MTCL1 SLC10A4 CARHSP1 COIL ANGPTL4 CD34 PRMT2 MFN2 PKD1L1 CAMSAP3 TECPR1 SLC9A4 PTCH1 F5 PXN SCPEP1 VSTM2A CC2D2A PDZK1 SH2B2 TLR2 COQ8A ETNK2 IL4R ITIH3 BHLHE40 GPR152 ODAD3 RAB3A CIMAP2 ADGRE1 TTLL2 MKI67 KRT82 THSD1 ACE TUBGCP5 SNAPC4 STC2 ZNF341 MAMDC2 RIC8A CRTC2 CTNNA2 GALM ZNF579 PIAS4 COL15A1 RPH3A MARF1 MTMR6 RPL18A DHRS7 MICAL1 AGPS PLXNA1 HEXB CXCL9 KIF1A PCDHB8 CAMKK2 LUZP4 TGM6 PIP4K2B GSTO1 SOX21 CYTH4 DMWD POLR2A KIAA0319 MIPEP KIRREL1 ITGA2B ZDHHC18 PITPNM3 GIGYF1 KPNB1 CUX1 SELENOT SDF4 RASAL1 LGI3 MIER2 SLC49A3 SLC25A23 CARMIL1 OLIG2 SS18 UBE4B NRN1 KAT7 CD300LG SDHAF3 PSMB3 TTC23 KAZN SAV1 CCDC149 MAPKAP1 PRR13 ASPM PRPSAP1 BRCA2 ZAN PDCD1LG2 ZNF215 PLXNB2 RBBP6 NECTIN2 F12 CDH18 CDK17 CLHC1 FAM135B HLX CCN5 SEZ6 IHH MOGAT3 ZNF502 ANXA2 LRP2 LINGO1 UBXN7 HOXC10 FOXA2 GNB2 EIF2S1 FARP1 CHD7 TLN2 F13B ASIC2 PDCD1 TMEM141 STX18 KLK11 ZMYND15 N4BP1 RASSF7 CCER1 ARHGEF10 PIK3CD USP38 PCTP IFNLR1 ATP2A2 AACS INPP5D TACR3 DDX59 KDELR3 DNAI4 BDP1 VAC14 NR2E3 DOCK8 NRXN1 BARHL2 PAXIP1 PATJ GMIP GSG1L2 RRBP1
